Gene lists read by software from the paper's tables and supplementary files (Rummagene). Names were converted to human gene symbols, whatever the organism studied; row order is not kept.

Genes (22): RPL37, SPATA2, RPS15A, PHF5A, RPS3A, RPL23A, AVEN, RPL27A, PIGA, CAAP1, METAP2, RPL22L1, BECN1, RPL17, BIRC5, PNO1, RPS19, RPL9, BIRC3, RPL21, RPL11, RPS21
Column: oncotarget-09-33064.nxml--Gene_name
Caption: Filtered lists of specific translationally reduced mRNAs derived from translation efficiency data with combined carboplatin-INK1**2**  Survival and anti-apoptotic mRNAs translationally impaired by INK128 + carboplatin treatmentRPL21P28RPL21BIRC5RPL27ARPL9BIRC3RPS15ARPS21RPS19PHF5ASPATA2RPL11RPL22L1CCN1/CYR61AVENBECN1RPL17PNO1RPL23APIGARPS3AMETAP2RPL37CAAP1

Paper: PMC6145695
